Paper: PMC10669250
Source: Rummagene, which extracts columns of genes from supplementary tables. Genes are given as human symbols even where the study used another organism, and not in the table's order.

Column: biomolecules-13-01678.nxml--Name
Caption: kidney cancer and inflammation-related diseases by regulating PIK3CA, IL6, PTGS2, and IGF1R gene targets (**Table 4**)  Final targets, compounds, and microbial sources for kidney cancer and inflammation-related diseasesMTORGlycocholic acid (10140, HMDB0000138, CHEBI:17687)PIK3CAIsoquercitrin (5280804, HMDB0037362, CHEBI:68352)IL6PTGS2IGF1R
Genes (20): CYP1A1, SLC2A1, IGF1R, SIRT1, CTNNB1, IL6, MET, RELA, LRRK2, TP53, VHL, GSTP1, NFKBIA, PIK3CA, PTGS2, FLT1, KEAP1, ERBB2, MTOR, CTSD

Column: biomolecules-13-01678.nxml--Hub_Target_Genes
Genes (9): ERBB2, CTNNB1, MTOR, IGF1R, PTGS2, TP53, RELA, IL6, PIK3CA

Column: biomolecules-13-01678.nxml--Final_Target_Gene
Genes (5): MTOR, PIK3CA, PTGS2, IL6, IGF1R
